Paper: PMC7434757
Source: Rummagene, which extracts columns of genes from supplementary tables. Genes are given as human symbols even where the study used another organism, and not in the table's order.

Column: MGG3-8-e1346-s001.docx-0-Gene_symbol; MGG3-8-e1346-s001.docx-0-Ensembl_gene
Caption: metabolism (Mitsiades et al., 2012), 36 (90%) genes were identified to be expressed (Table **S1**)  Table S1  Click here for additional data file
Genes (34): AKR1C1, AKR1C2, AKR1C3, AKR1C4, AR, CYB5A, CYP11A1, CYP17A1, CYP19A1, CYP21A2, CYP3A4, CYP3A5, CYP3A7, HSD17B1, HSD17B10, HSD17B11, HSD17B12, HSD17B13, HSD17B14, HSD17B2, HSD17B3, HSD17B4, HSD17B6, HSD17B7, HSD17B8, HSD3B1, HSD3B2, HSD3B7, RDH5, SHBG, SRD5A1, SRD5A2, SRD5A3, STAR
